Paper: PMC3041637
Source: Rummagene, which extracts columns of genes from supplementary tables. Genes are given as human symbols even where the study used another organism, and not in the table's order.

Column: v1.xml-Table_2-Closest_gene
Genes (8): ADARB2, CYP27C1, KCNC4, MAML2, NAV3, PROM1, SYT16, ZNF439

Column: v1.xml-Table_3-Gene
Genes (5): ERCC3, PROC, S100A4, S100A5, S100A6
